Paper: PMC4482623 (part 17 of 41)
Source: Rummagene, which extracts columns of genes from supplementary tables. Genes are given as human symbols even where the study used another organism, and not in the table's order.

Column: pone.0130743.s008.xls-Top_25-Unnamed_11
Genes (1553): AARS1 ABCD3 ABCE1 ABCF1 ABCF2 ABCF3 ABLIM1 ACACA ACLY ACSL4 ACTB ACTBL2 ACTC1 ACTG1 ACTL6A ACTN1 ACTN4 ACTR10 ACTR1A ACTR2 ACTR3 ACVR1 ADD1 ADNP ADRM1 AEBP2 AFDN AGK AGO2 AGPAT5 AGRN AHCTF1 AHI1 AHNAK AHSA1 AIFM1 AIMP1 AIMP2 AKAP8 AKT1 ALB ALDH18A1 ALDOA ALYREF ANAPC7 ANKFY1 ANLN ANP32B ANP32E ANXA2 ANXA5 ANXA7 AP1B1 AP1G1 AP1M1 AP2A1 AP2A2 AP2B1 AP2M1 AP2S1 AP3B1 AP3D1 APC APEX1 APP APRT AQR AR ARCN1 ARF3 ARF4 ARF6 ARHGAP1 ARHGDIA ARHGEF2 ARHGEF6 ARHGEF7 ARID1A ARID3B ARL1 ARL2 ARL8B ARPC1B ARPC2 ARPC3 ARPC4 ARPC5 ARPC5L AS3MT ASCC3 ASH2L ASNS ATAD2 ATAD3A ATG16L1 ATIC ATM ATP1A1 ATP2A2 ATP5F1A ATP5F1B ATP5F1C ATP5ME ATP5MF ATP5MG ATP5MK ATP5PO ATP6V0A1 ATP6V0C ATP6V0D1 ATP6V1C1 ATP6V1H ATXN10 ATXN3 AURKB AXIN1 BAG2 BAG6 BAX BAZ1A BAZ1B BCL2 BCL7B BCLAF1 BCOR BCR BIRC6 BMI1 BMP2K BMPR1B BOLA2 BOP1 BPNT1 BPTF BRAF BRCA1 BRD8 BRIX1 BUB3 BZW1 C1QBP CACNB4 CACYBP CAD CALM1 CALU CAMK2D CAND1 CAND2 CAPN1 CAPN2 CAPN6 CAPNS1 CAPZA1 CAPZA2 CAPZB CARM1 CASP3 CASP8 CBFB CBL CBLB CBR1 CBX1 CBX2 CBX3 CBX5 CBX8 CCAR1 CCNB1 CCND1 CCNE1 CCT2 CCT3 CCT4 CCT5 CCT6A CCT7 CCT8 CD2AP CDC42BPB CDC42BPG CDC5L CDC73 CDH1 CDIPT CDK1 CDK2 CDK4 CDKN1A CDKN1B CDKN2A CEBPA CEBPB CEBPZ CEP290 CEP78 CFL1 CFTR CGN CGNL1 CHCHD3 CHD4 CHD5 CHD7 CHL1 CHMP1A CHMP2A CHRNA3 CHRNA4 CHRNA7 CHRNB4 CKAP4 CKAP5 CKB CLIC1 CLINT1 CLIP1 CLK3 CLTC CNDP2 CNN3 CNOT1 CNP COL4A1 COL4A2 COLGALT1 COMMD3 COPA COPB1 COPB2 COPG1 COPS3 COPS5 COPS8 COPZ1 CORO1B CORO1C COTL1 COX15 COX6C COXFA4 CPNE6 CPSF1 CPSF2 CPSF3 CPSF4 CPSF6 CREBBP CRK CRKL CRNKL1 CROCC CRY1 CSDE1 CSE1L CSNK1A1 CSNK1E CSNK2A1 CSRP1 CSRP2 CTBP2 CTCF CTNNA1 CTNNB1 CTNND1 CTPS1 CTTN CTU1 CUBN CUL1 CUL2 CUL3 CUL4A CUL4B CUL7 CWC22 CYFIP1 CYLD DAB2 DAP3 DAPK1 DARS1 DBN1 DBT DCAF1 DCAF13 DCAF7 DCAKD DCTN1 DCTN5 DDB1 DDOST DDX1 DDX10 DDX17 DDX18 DDX19A DDX21 DDX24 DDX27 DDX39A DDX39B DDX3X DDX41 DDX42 DDX47 DDX5 DDX50 DDX51 DDX52 DDX54 DDX56 DDX6 DERL1 DERL2 DES DGKZ DHRS7B DHX15 DHX30 DHX33 DHX36 DHX9 DIDO1 DIMT1 DIS3 DKC1 DLG3 DLG4 DMAP1 DMRT2 DMXL1 DNAJA1 DNAJA2 DNAJB11 DNAJC10 DNM1L DNM2 DNMT1 DNMT3A DNMT3B DNMT3L DOCK2 DPF2 DPY30 DRG2 DROSHA DSP DSTN DTYMK DUSP3 DYNC1H1 DYNC1LI1 DYNLL1 E2F1 EBNA1BP2 EED EEF1A1 EEF1A2 EEF1B2 EEF1D EEF1G EEF2 EFHD2 EFTUD2 EGFR EHD1 EHMT1 EHMT2 EIF2S1 EIF2S2 EIF3A EIF3B EIF3C EIF3D EIF3E EIF3F EIF3G EIF3H EIF3I EIF3K EIF3L EIF3M EIF4A1 EIF4A3 EIF4EBP1 EIF4G1 EIF5A EIF5B EIF6 ELAVL1 ELOC ELP1 EMG1 ENO1 ENY2 EP300 EP400 EPN1 EPN2 EPRS1 EPS15L1 EPS8L2 ERCC3 ERH ERLIN2 ESR1 ESRRB ETF1 EWSR1 EXOC2 EXOSC10 EXOSC4 EZH1 EZH2 EZR FABP3 FAF1 FANCD2 FAR1 FARSA FARSB FASN FAU FBL FBXO11 FBXO32 FBXO46 FCF1 FCHO2 FEN1 FERMT2 FIZ1 FKBP10 FKBP1A FLII FLNA FLNB FLOT1 FLOT2 FMNL3 FN1 FOS FOXP1 FOXP3 FOXP4 FRG1 FTO FTSJ3 FUS FXR1 FXR2 FYN FYTTD1 GAK GALK1 GAPDH GAPVD1 GART GAS2L3 GATA1 GATA3 GATA4 GATAD2A GATAD2B GBP2 GCN1 GDI2 GEMIN7 GET3 GET4 GFAP GFPT1 GJA1 GLDC GLI2 GLIPR2 GLMN GMFB GMPS GNAI2 GNB1 GNB2 GNL1 GNL3 GNL3L GOLPH3 GPAM GPX4 GRB2 GRHL2 GRIA1 GRIA2 GRIA3 GRIN1 GRIN2A GRIN2B GRN GSK3A GSK3B GSN GSTP1 GTF2E1 GTF3C1 GTPBP4 GTSE1 GZMB H1-2 H1-4 H2AC20 H2BC14 H3-4 HACD2 HADHA HAUS4 HCFC1 HCN3 HDAC1 HDAC2 HDAC3 HDAC6 HDLBP HEATR3 HELLS HELZ HERC2 HIGD1A HIP1 HIRA HK2 HNRNPA0 HNRNPA1 HNRNPA2B1 HNRNPA3 HNRNPAB HNRNPC HNRNPD HNRNPF HNRNPH1 HNRNPH2 HNRNPK HNRNPL HNRNPLL HNRNPM HNRNPU HNRNPUL1 HNRNPUL2 HS1BP3 HSD17B11 HSD17B12 HSD17B4 HSP90AA1 HSP90AB1 HSP90B1 HSPA1B HSPA2 HSPA4 HSPA5 HSPA8 HSPA9 HSPB1 HSPD1 HSPG2 HSPH1 HTT HUWE1 HYOU1 IARS1 IDH2 IGF2BP1 IGF2BP2 IK IKBKG IKZF1 ILF2 ILF3 ILK IMMT IMP3 IMP4 IMPA1 IMPDH2 INPP5D INTS1 INTS3 INTS7 INTS8 INVS IPO4 IPO5 IPO7 IPO9 IQCB1 IQGAP1 IRAK1 ISG20L2 ITCH ITPR1 ITSN2 JARID2 JUN JUP KAT5 KAT7 KAT8 KDM1A KDM2B KEAP1 KIF11 KIF17 KIF18B KIF20A KIF20B KIF2C KIF4A KIF5B KIFC1 KLF4 KLF5 KNTC1 KPNA1 KPNA2 KPNA3 KPNA4 KPNA6 KPNB1 KRR1 KRT1 KRT10 KRT14 KRT16 KRT18 KRT19 KRT2 KRT5 KRT6A KRT6B KRT73 KRT76 KRT8 KRT9 L1TD1 L3MBTL2 LAMA1 LAMA5 LAMB1 LAMC1 LARS1 LAS1L LBR LEO1 LGALS1 LGMN LIG1 LIG3 LIMA1 LIMCH1 LIMS1 LIN28A LIPC LMNA LMNB1 LPXN LRPAP1 LRPPRC LRRC40 LRRFIP2 LRRK2 LSM5 LSR LTN1 LUC7L LUC7L2 LUC7L3 LYPLA1 LZTS2 MACF1 MAD1L1 MAD2L1 MAGOH MAK16 MAN1A2 MAP1LC3A MAP2K1 MAP2K3 MAPK1 MAPK13 MAPK14 MAPK3 MAPT MARK2 MATR3 MAX MBD2 MBD3 MBP MCL1 MCM2 MCM3 MCM4 MCM5 MCM6 MCM7 MDGA1 MDM2 MEN1 METAP2 METTL16 MGA MGST3 MITF MKI67 MKS1 MLLT10 MMS19 MOGS MORC3 MORF4L1 MOV10 MPRIP MRE11 MRPL11 MRPL12 MRPL15 MRPL2 MRPL22 MRPL23 MRPL28 MRPL38 MRPL41 MRPL43 MRPL47 MRPL49 MRPL58 MRPS21 MRPS22 MRPS26 MRPS27 MRPS7 MRPS9 MRTO4 MSH2 MSH3 MSH6 MT-ATP8 MT-CO2 MTA1 MTA2 MTA3 MTCH2 MTDH MTF2 MTHFD1 MTHFD1L MTREX MTTP MVP MYADM MYBBP1A MYCBP2 MYD88 MYEF2 MYH10 MYH11 MYH9 MYL12B MYL3 MYL6 MYO18A MYO19 MYO1B MYO1C MYO1D MYO1E MYO1F MYO5B MYO6 MYO9B MYOD1 MYOG MZT1 NAA15 NAA25 NAA40 NACA NACC1 NANOG NAP1L1 NAPA NARS1 NAT10 NBR1 NCAPD2 NCAPD3 NCBP1 NCKAP1 NCOA5 NCOR1 NCSTN NDC1 NDEL1 NDN NDST4 NDUFA13 NDUFA6 NDUFA8 NDUFS1 NEDD4 NEK9 NEURL2 NEXN NF1 NFATC1 NFE2 NFE2L2 NFKB2 NFKBIA NGLY1 NHP2 NIBAN2 NID1 NID2 NIFK NIP7 NIPBL NKRF NOC2L NOC3L NOC4L NOL10 NOL11 NOL6 NOM1 NONO NOP10 NOP14 NOP2 NOP56 NOP58 NPHP1 NPHP3 NPHP4 NPM1 NPM3 NR0B1 NR3C1 NRK NRM NSA2 NSD1 NSD2 NSF NSUN2 NSUN5 NTRK1 NTRK2 NUB1 NUCLEOLIN NUDC NUDT16L1 NUMA1 NUMB NUP107 NUP133 NUP155 NUP160 NUP188 NUP214 NUP85 NUP88 NUP93 NVL NXF1 NXN OAS3 OASL OBSCN OGT OLA1 ORC1 ORC2 ORMDL1 OSTC OTUB1 P4HA1 P4HA2 PABPC1 PABPC4 PABPC5 PABPN1 PAFAH1B1 PAICS PAK2 PALM2AKAP2 PALM3 PARP1 PATZ1 PAX3 PAX6 PBRM1 PCBP1 PCBP2 PCGF1 PCGF2 PCGF5 PCGF6 PCM1 PCNA PCNT PDCD11 PDCD6IP PDE4D PDIA6 PDLIM1 PDLIM7 PDS5A PDS5B PDXDC1 PEG3 PELP1 PER1 PER2 PES1 PEX1 PFKL PFKP PFN1 PGAM1 PGK1 PHB1 PHB2 PHC1 PHC2 PHF5A PHGDH PICALM PIGQ PIGR PIK3C2A PIP4K2C PKM PKP4 PLCB1 PLEC PLEKHG3 PLK1 PLOD1 PLOD2 PLOD3 PLS3 PLXNB2 PML PMVK PNN PNO1 PNPLA6 POC1B POGZ POLD1 POLR2A POLR2B POLR2H POU5F1 PPARG PPHLN1 PPIA PPIB PPM1F PPP1CA PPP1CB PPP1CC PPP1R7 PPP1R9B PPP2CA PPP2CB PPP2R1A PPP2R2A PPP2R5C PPP3CA PRDX1 PRDX2 PRDX4 PRKAA1 PRKACB PRKAG1 PRKCD PRKCI PRKDC PRKN PRMT1 PRMT5 PRNP PRP4K PRPF19 PRPF6 PRPF8 PRSS2 PRUNE1 PSAT1 PSMA1 PSMA2 PSMA5 PSMB5 PSMC1 PSMC2 PSMC4 PSMC6 PSMD1 PSMD11 PSMD12 PSMD2 PSMD3 PSMD4 PSMD5 PSMD6 PSMG2 PSPC1 PSPH PTBP1 PTCD3 PTGES3 PTK2B PTPN14 PUF60 PWP2 PXDN PYCR2 PZP QPCT RAB11B RAB18 RAB1B RAB2A RAB31 RAB3GAP1 RAB3GAP2 RAB3IL1 RAB5A RAB5C RAC1 RAC2 RACK1 RAD21 RAD23B RAD50 RAI14 RALY RAN RANBP2 RANGAP1 RAP1B RAP2B RARA RARS1 RB1 RBBP4 RBBP5 RBBP7 RBM14 RBM19 RBM28 RBM39 RBM5 RBM8A RBMX RBMXL1 RCL1 RCN1 RCN2 RCOR2 RELA REST RFC1 RFC4 RFC5 RHEB RHEBL1 RHOC RHOT1 RHPN2 RIF1 RING1 RIPK1 RNF10 RNF111 RNF123 RNF2 RNH1 RNPEP RNPS1 RPA1 RPF2 RPGRIP1L RPL10 RPL10A RPL11 RPL12 RPL13 RPL13A RPL14 RPL15 RPL17 RPL18 RPL18A RPL19 RPL21 RPL22 RPL22L1 RPL23 RPL23A RPL24 RPL26 RPL27 RPL27A RPL28 RPL3 RPL30 RPL31 RPL32 RPL34 RPL35 RPL35A RPL36 RPL36A RPL36AL RPL37A RPL38 RPL39 RPL4 RPL5 RPL6 RPL7 RPL7A RPL8 RPL9 RPLP0 RPLP1 RPLP2 RPN1 RPN2 RPS10 RPS11 RPS12 RPS13 RPS14 RPS15A RPS16 RPS17 RPS18 RPS2 RPS20 RPS23 RPS24 RPS25 RPS26 RPS27 RPS27A RPS27L RPS3 RPS3A RPS4X RPS5 RPS6 RPS6KA1 RPS6KA4 RPS7 RPS8 RPS9 RPSA RRAS2 RRBP1 RRM1 RRP12 RRP15 RRP1B RRP7A RRP8 RRP9 RRS1 RSL1D1 RTN4 RUNX1 RUVBL1 RUVBL2 RYBP SAFB SAFB2 SALL1 SALL3 SALL4 SAMM50 SAP130 SAR1B SART1 SCFD1 SCYL1 SEC11A SEC13 SEC22B SEC23A SEC24A SEC31A SEC61A1 SENP3 SERBP1 SERPINH1 SET SETX SF3A1 SF3A3 SF3B1 SF3B3 SFPQ SFTPD SFXN1 SGO2 SGPL1 SH3BP4 SH3KBP1 SHANK1 SHOC2 SHROOM3 SIN3A SIPA1L1 SIRT1 SIRT2 SKP1 SLC11A1 SLC16A1 SLC1A2 SLC25A10 SLC25A11 SLC25A12 SLC25A13 SLC25A22 SLC25A3 SLC25A31 SLC25A4 SLC25A5 SLC2A1 SLC35G1 SLC75A1 SLTM SMAD1 SMAD2 SMAD3 SMAD4 SMAD7 SMARCA1 SMARCA2 SMARCA4 SMARCA5 SMARCAD1 SMARCB1 SMARCC1 SMARCC2 SMARCD1 SMARCE1 SMC1A SMC2 SMC3 SMC4 SMC5 SMCHD1 SMPD4 SMU1 SMURF1 SMURF2 SNAP25 SNCA SND1 SNRPD1 SNRPD3 SNRPE SNRPF SNRPG SNU13 SNW1 SNX12 SNX18 SNX2 SNX3 SNX6 SNX7 SNX8 SOAT1 SOCS1 SOD1 SON SOX2 SP1 SPART SPECC1 SPEM1 SQSTM1 SRC SRD5A3 SRP19 SRP68 SRP72 SRRM1 SRRT SRSF1 SRSF10 SRSF2 SRSF3 SRSF6 SRSF7 SSB SSR3 SSR4 SSRP1 STAG1 STAG2 STAT1 STAT3 STK38 STK4 STOM STON2 STS STUB1 STX1A STXBP2 SUMO1 SUMO2 SUN1 SUN2 SUPT16H SUPT5H SUPT6H SURF4 SUZ12 SVIL SYMPK SYN1 SYNCRIP SYNJ1 SZT2 TAF15 TANC1 TARDBP TARS1 TARS2 TBC1D15 TBC1D17 TBC1D31 TBC1D9B TBCD TBK1 TBL1XR1 TBL3 TBP TCF3 TCP1 TECR TENT2 TET1 TEX10 TFAP2A TFCP2L1 TFIP11 TGFBR1 THADA THOC2 THOP1 THRAP3 TIMM17B TIMM23 TIMM50 TJP1 TJP2 TLN1 TLR4 TMCO1 TMED10 TMEM11 TMEM14C TMEM33 TMOD3 TMPO TMX2 TNFAIP3 TNPO1 TNPO3 TOM1 TOMM20 TOMM22 TOMM70 TOP1 TOP2A TP53 TPI1 TPM1 TPM3 TPM4 TPR TPT1 TRA2A TRA2B TRAF2 TRAF6 TRIM24 TRIM25 TRIM28 TRIM35 TRIM55 TRIM63 TRIM69 TRIM71 TRIO TRRAP TSEN15 TSG101 TSR1 TTC21B TTC27 TTLL12 TTN TUBA1A TUBA1B TUBA1C TUBA4A TUBB TUBB2B TUBB3 TUBB4B TUBB6 TUBG1 TUBGCP2 TUBGCP3 TUFM TWF2 TXN TXNDC5 TXNL1 U2AF1 U2AF2 UAP1L1 UBA1 UBA2 UBA52 UBA6 UBB UBC UBE2I UBE2K UBE2M UBE2N UBE2Z UBE3C UBE4B UBQLN1 UBR4 UBTF UFD1 UGGT1 UHRF1 ULK1 UMPS UNC45A UNC45B UPF1 UQCR10 UQCRC2 UQCRQ URB1 USO1 USP10 USP14 USP2 USP21 USP48 USP5 USP8 USP9X UTP18 UTP20 UTP6 VAPA VARS1 VAT1 VCP VDAC1 VDAC2 VDAC3 VEZF1 VILL VIM VKORC1 VPS11 VPS13C VPS16 VPS18 VPS25 VPS29 VPS35 VPS39 VPS41 VPS53 WAPL WARS1 WDR1 WDR12 WDR18 WDR3 WDR33 WDR43 WDR46 WDR5 WIZ WTAP WWP2 WWTR1 XAB2 XIRP2 XPNPEP1 XPNPEP3 XPO1 XPO4 XPO5 XPO7 XPOT XRCC1 XRCC6 XRN2 YAP1 YBX1 YBX2 YBX3 YKT6 YLPM1 YWHAB YWHAE YWHAG YWHAZ YY1 ZBTB11 ZBTB16 ZBTB2 ZBTB33 ZC3H11A ZC3HAV1 ZCCHC8 ZFP42 ZFP91 ZFPM1 ZFR ZMYM2 ZNF219 ZNG1A ZW10

Column: pone.0130743.s008.xls-Top_25-Unnamed_12
Genes (1553): AARS1 ABCD3 ABCE1 ABCF1 ABCF2 ABCF3 ABLIM1 ACACA ACLY ACSL4 ACTB ACTBL2 ACTC1 ACTG1 ACTL6A ACTN1 ACTN4 ACTR10 ACTR1A ACTR2 ACTR3 ACVR1 ADD1 ADNP ADRM1 AEBP2 AFDN AGK AGO2 AGPAT5 AGRN AHCTF1 AHI1 AHNAK AHSA1 AIFM1 AIMP1 AIMP2 AKAP8 AKT1 ALB ALDH18A1 ALDOA ALYREF ANAPC7 ANKFY1 ANLN ANP32B ANP32E ANXA2 ANXA5 ANXA7 AP1B1 AP1G1 AP1M1 AP2A1 AP2A2 AP2B1 AP2M1 AP2S1 AP3B1 AP3D1 APC APEX1 APP APRT AQR AR ARCN1 ARF3 ARF4 ARF6 ARHGAP1 ARHGDIA ARHGEF2 ARHGEF6 ARHGEF7 ARID1A ARID3B ARL1 ARL2 ARL8B ARPC1B ARPC2 ARPC3 ARPC4 ARPC5 ARPC5L AS3MT ASCC3 ASH2L ASNS ATAD2 ATAD3A ATG16L1 ATIC ATM ATP1A1 ATP2A2 ATP5F1A ATP5F1B ATP5F1C ATP5ME ATP5MF ATP5MG ATP5MK ATP5PO ATP6V0A1 ATP6V0C ATP6V0D1 ATP6V1C1 ATP6V1H ATXN10 ATXN3 AURKB AXIN1 BAG2 BAG6 BAX BAZ1A BAZ1B BCL2 BCL7B BCLAF1 BCOR BCR BIRC6 BMI1 BMP2K BMPR1B BOLA2 BOP1 BPNT1 BPTF BRAF BRCA1 BRD8 BRIX1 BUB3 BZW1 C1QBP CACNB4 CACYBP CAD CALM1 CALU CAMK2D CAND1 CAND2 CAPN1 CAPN2 CAPN6 CAPNS1 CAPZA1 CAPZA2 CAPZB CARM1 CASP3 CASP8 CBFB CBL CBLB CBR1 CBX1 CBX2 CBX3 CBX5 CBX8 CCAR1 CCNB1 CCND1 CCNE1 CCT2 CCT3 CCT4 CCT5 CCT6A CCT7 CCT8 CD2AP CDC42BPB CDC42BPG CDC5L CDC73 CDH1 CDIPT CDK1 CDK2 CDK4 CDKN1A CDKN1B CDKN2A CEBPA CEBPB CEBPZ CEP290 CEP78 CFL1 CFTR CGN CGNL1 CHCHD3 CHD4 CHD5 CHD7 CHL1 CHMP1A CHMP2A CHRNA3 CHRNA4 CHRNA7 CHRNB4 CKAP4 CKAP5 CKB CLIC1 CLINT1 CLIP1 CLK3 CLTC CNDP2 CNN3 CNOT1 CNP COL4A1 COL4A2 COLGALT1 COMMD3 COPA COPB1 COPB2 COPG1 COPS3 COPS5 COPS8 COPZ1 CORO1B CORO1C COTL1 COX15 COX6C COXFA4 CPNE6 CPSF1 CPSF2 CPSF3 CPSF4 CPSF6 CREBBP CRK CRKL CRNKL1 CROCC CRY1 CSDE1 CSE1L CSNK1A1 CSNK1E CSNK2A1 CSRP1 CSRP2 CTBP2 CTCF CTNNA1 CTNNB1 CTNND1 CTPS1 CTTN CTU1 CUBN CUL1 CUL2 CUL3 CUL4A CUL4B CUL7 CWC22 CYFIP1 CYLD DAB2 DAP3 DAPK1 DARS1 DBN1 DBT DCAF1 DCAF13 DCAF7 DCAKD DCTN1 DCTN5 DDB1 DDOST DDX1 DDX10 DDX17 DDX18 DDX19A DDX21 DDX24 DDX27 DDX39A DDX39B DDX3X DDX41 DDX42 DDX47 DDX5 DDX50 DDX51 DDX52 DDX54 DDX56 DDX6 DERL1 DERL2 DES DGKZ DHRS7B DHX15 DHX30 DHX33 DHX36 DHX9 DIDO1 DIMT1 DIS3 DKC1 DLG3 DLG4 DMAP1 DMRT2 DMXL1 DNAJA1 DNAJA2 DNAJB11 DNAJC10 DNM1L DNM2 DNMT1 DNMT3A DNMT3B DNMT3L DOCK2 DPF2 DPY30 DRG2 DROSHA DSP DSTN DTYMK DUSP3 DYNC1H1 DYNC1LI1 DYNLL1 E2F1 EBNA1BP2 EED EEF1A1 EEF1A2 EEF1B2 EEF1D EEF1G EEF2 EFHD2 EFTUD2 EGFR EHD1 EHMT1 EHMT2 EIF2S1 EIF2S2 EIF3A EIF3B EIF3C EIF3D EIF3E EIF3F EIF3G EIF3H EIF3I EIF3K EIF3L EIF3M EIF4A1 EIF4A3 EIF4EBP1 EIF4G1 EIF5A EIF5B EIF6 ELAVL1 ELOC ELP1 EMG1 ENO1 ENY2 EP300 EP400 EPN1 EPN2 EPRS1 EPS15L1 EPS8L2 ERCC3 ERH ERLIN2 ERMAP ESR1 ESRRB ETF1 EWSR1 EXOC2 EXOSC10 EXOSC4 EZH1 EZH2 EZR FABP3 FAF1 FANCD2 FAR1 FARSA FARSB FASN FAU FBL FBXO11 FBXO32 FBXO46 FCF1 FCHO2 FEN1 FERMT2 FIZ1 FKBP10 FKBP1A FLII FLNA FLNB FLOT1 FLOT2 FMNL3 FN1 FOS FOXP1 FOXP3 FOXP4 FRG1 FTO FTSJ3 FUS FXR1 FXR2 FYN FYTTD1 GAK GALK1 GAPDH GAPVD1 GART GAS2L3 GATA1 GATA3 GATA4 GATAD2A GATAD2B GBP2 GCN1 GDI2 GEMIN7 GET3 GET4 GFAP GFPT1 GJA1 GLDC GLI2 GLIPR2 GLMN GMFB GMPS GNAI2 GNB1 GNB2 GNL1 GNL3 GNL3L GOLPH3 GPAM GPX4 GRB2 GRHL2 GRIA1 GRIA2 GRIA3 GRIN1 GRIN2A GRIN2B GRN GSK3A GSK3B GSN GSTP1 GTF2E1 GTF3C1 GTPBP4 GTSE1 GZMB H1-2 H1-4 H2AC20 H2BC14 H3-4 HACD2 HADHA HAUS4 HCFC1 HCN3 HDAC1 HDAC2 HDAC3 HDAC6 HDLBP HEATR3 HELLS HELZ HERC2 HIGD1A HIP1 HIRA HK2 HNRNPA0 HNRNPA1 HNRNPA2B1 HNRNPA3 HNRNPAB HNRNPC HNRNPD HNRNPF HNRNPH1 HNRNPH2 HNRNPK HNRNPL HNRNPLL HNRNPM HNRNPU HNRNPUL1 HNRNPUL2 HS1BP3 HSD17B11 HSD17B12 HSD17B4 HSP90AA1 HSP90AB1 HSP90B1 HSPA1B HSPA2 HSPA4 HSPA5 HSPA8 HSPA9 HSPB1 HSPD1 HSPG2 HSPH1 HTT HUWE1 HYOU1 IARS1 IDH2 IGF2BP1 IGF2BP2 IK IKBKG IKZF1 ILF2 ILF3 ILK IMMT IMP3 IMP4 IMPA1 IMPDH2 INPP5D INTS1 INTS3 INTS7 INTS8 INVS IPO4 IPO5 IPO7 IPO9 IQCB1 IQGAP1 IRAK1 ISG20L2 ITCH ITPR1 ITSN2 JARID2 JUN JUP KAT5 KAT7 KAT8 KDM1A KDM2B KEAP1 KIF11 KIF17 KIF18B KIF20A KIF20B KIF2C KIF4A KIF5B KIFC1 KLF4 KLF5 KNTC1 KPNA1 KPNA2 KPNA3 KPNA4 KPNA6 KPNB1 KRR1 KRT1 KRT10 KRT14 KRT16 KRT18 KRT19 KRT2 KRT5 KRT6A KRT6B KRT73 KRT76 KRT8 KRT9 L1TD1 L3MBTL2 LAMA1 LAMA5 LAMB1 LAMC1 LARS1 LAS1L LBR LEO1 LGALS1 LGMN LIG1 LIG3 LIMA1 LIMCH1 LIMS1 LIN28A LIPC LMNA LMNB1 LPXN LRPAP1 LRPPRC LRRC40 LRRFIP2 LRRK2 LSM5 LSR LTN1 LUC7L LUC7L2 LUC7L3 LYPLA1 LZTS2 MACF1 MAD1L1 MAD2L1 MAGOH MAK16 MAN1A2 MAP1LC3A MAP2K1 MAP2K3 MAPK1 MAPK13 MAPK14 MAPK3 MAPT MARK2 MATR3 MAX MBD2 MBD3 MBP MCL1 MCM2 MCM3 MCM4 MCM5 MCM6 MCM7 MDGA1 MDM2 MEN1 METAP2 METTL16 MGA MGST3 MITF MKI67 MKS1 MLLT10 MMS19 MOGS MORC3 MORF4L1 MOV10 MPRIP MRE11 MRPL11 MRPL12 MRPL15 MRPL2 MRPL22 MRPL23 MRPL28 MRPL38 MRPL41 MRPL43 MRPL47 MRPL49 MRPL58 MRPS21 MRPS22 MRPS26 MRPS27 MRPS7 MRPS9 MRTO4 MSH2 MSH3 MSH6 MT-ATP8 MT-CO2 MTA1 MTA2 MTA3 MTCH2 MTDH MTF2 MTHFD1 MTHFD1L MTREX MTTP MVP MYADM MYBBP1A MYCBP2 MYD88 MYEF2 MYH10 MYH11 MYH9 MYL12B MYL3 MYL6 MYO18A MYO19 MYO1B MYO1C MYO1D MYO1E MYO1F MYO5B MYO6 MYO9B MYOD1 MYOG MZT1 NAA15 NAA25 NAA40 NACA NACC1 NANOG NAP1L1 NAPA NARS1 NAT10 NBR1 NCAPD2 NCAPD3 NCBP1 NCKAP1 NCOA5 NCOR1 NCSTN NDC1 NDEL1 NDN NDST4 NDUFA13 NDUFA6 NDUFA8 NDUFS1 NEDD4 NEK9 NEURL2 NEXN NF1 NFATC1 NFE2 NFE2L2 NFKB2 NFKBIA NGLY1 NHP2 NIBAN2 NID1 NID2 NIFK NIP7 NIPBL NKRF NOC2L NOC3L NOC4L NOL10 NOL11 NOL6 NOM1 NONO NOP10 NOP14 NOP2 NOP56 NOP58 NPHP1 NPHP3 NPHP4 NPM1 NPM3 NR0B1 NR3C1 NRK NRM NSA2 NSD1 NSD2 NSF NSUN2 NSUN5 NTRK1 NTRK2 NUB1 NUCLEOLIN NUDC NUDT16L1 NUMA1 NUMB NUP107 NUP133 NUP155 NUP160 NUP188 NUP214 NUP85 NUP88 NUP93 NVL NXF1 NXN OAS3 OASL OBSCN OGT OLA1 ORC1 ORC2 ORMDL1 OSTC OTUB1 P4HA1 P4HA2 PABPC1 PABPC4 PABPC5 PABPN1 PAFAH1B1 PAICS PAK2 PALM2AKAP2 PALM3 PARP1 PATZ1 PAX3 PAX6 PBRM1 PCBP1 PCBP2 PCGF1 PCGF2 PCGF5 PCGF6 PCM1 PCNA PCNT PDCD11 PDCD6IP PDE4D PDIA6 PDLIM1 PDLIM7 PDS5A PDS5B PDXDC1 PEG3 PELP1 PER1 PER2 PES1 PEX1 PFKL PFKP PFN1 PGAM1 PGK1 PHB1 PHB2 PHC1 PHC2 PHF5A PHGDH PICALM PIGQ PIGR PIK3C2A PIP4K2C PKM PKP4 PLCB1 PLEC PLEKHG3 PLK1 PLOD1 PLOD2 PLOD3 PLS3 PLXNB2 PML PMVK PNN PNO1 PNPLA6 POC1B POGZ POLD1 POLR2A POLR2B POLR2H POU5F1 PPARG PPHLN1 PPIA PPIB PPM1F PPP1CA PPP1CB PPP1CC PPP1R7 PPP1R9B PPP2CA PPP2CB PPP2R1A PPP2R2A PPP2R5C PPP3CA PRDX1 PRDX2 PRDX4 PRKAA1 PRKACB PRKAG1 PRKCD PRKCI PRKDC PRKN PRMT1 PRMT5 PRNP PRP4K PRPF19 PRPF6 PRPF8 PRSS2 PRUNE1 PSAT1 PSMA1 PSMA2 PSMA5 PSMB5 PSMC1 PSMC2 PSMC4 PSMC6 PSMD1 PSMD11 PSMD12 PSMD2 PSMD3 PSMD4 PSMD5 PSMD6 PSMG2 PSPC1 PSPH PTBP1 PTCD3 PTGES3 PTK2B PTPN14 PUF60 PWP2 PXDN PYCR2 PZP RAB11B RAB18 RAB1B RAB2A RAB31 RAB3GAP1 RAB3GAP2 RAB3IL1 RAB5A RAB5C RAC1 RAC2 RACK1 RAD21 RAD23B RAD50 RAI14 RALY RAN RANBP2 RANGAP1 RAP1B RAP2B RARA RARS1 RB1 RBBP4 RBBP5 RBBP7 RBM14 RBM19 RBM28 RBM39 RBM5 RBM8A RBMX RBMXL1 RCL1 RCN1 RCN2 RCOR2 RELA REST RFC1 RFC4 RFC5 RHEB RHEBL1 RHOC RHOT1 RHPN2 RIF1 RING1 RIPK1 RNF10 RNF111 RNF123 RNF2 RNH1 RNPEP RNPS1 RPA1 RPF2 RPGRIP1L RPL10 RPL10A RPL11 RPL12 RPL13 RPL13A RPL14 RPL15 RPL17 RPL18 RPL18A RPL19 RPL21 RPL22 RPL22L1 RPL23 RPL23A RPL24 RPL26 RPL27 RPL27A RPL28 RPL3 RPL30 RPL31 RPL32 RPL34 RPL35 RPL35A RPL36 RPL36A RPL36AL RPL37A RPL38 RPL39 RPL4 RPL5 RPL6 RPL7 RPL7A RPL8 RPL9 RPLP0 RPLP1 RPLP2 RPN1 RPN2 RPS10 RPS11 RPS12 RPS13 RPS14 RPS15A RPS16 RPS17 RPS18 RPS2 RPS20 RPS23 RPS24 RPS25 RPS26 RPS27 RPS27A RPS27L RPS3 RPS3A RPS4X RPS5 RPS6 RPS6KA1 RPS6KA4 RPS7 RPS8 RPS9 RPSA RRAS2 RRBP1 RRM1 RRP12 RRP15 RRP1B RRP7A RRP8 RRP9 RRS1 RSL1D1 RTN4 RUNX1 RUVBL1 RUVBL2 RYBP SAFB SAFB2 SALL1 SALL3 SALL4 SAMM50 SAP130 SAR1B SART1 SCFD1 SCYL1 SEC11A SEC13 SEC22B SEC23A SEC24A SEC31A SEC61A1 SENP3 SERBP1 SERPINH1 SET SETX SF3A1 SF3A3 SF3B1 SF3B3 SFPQ SFTPD SFXN1 SGO2 SGPL1 SH3BP4 SH3KBP1 SHANK1 SHOC2 SHROOM3 SIN3A SIPA1L1 SIRT1 SIRT2 SKP1 SLC11A1 SLC16A1 SLC1A2 SLC25A10 SLC25A11 SLC25A12 SLC25A13 SLC25A22 SLC25A3 SLC25A31 SLC25A4 SLC25A5 SLC2A1 SLC35G1 SLC75A1 SLTM SMAD1 SMAD2 SMAD3 SMAD4 SMAD7 SMARCA1 SMARCA2 SMARCA4 SMARCA5 SMARCAD1 SMARCB1 SMARCC1 SMARCC2 SMARCD1 SMARCE1 SMC1A SMC2 SMC3 SMC4 SMC5 SMCHD1 SMPD4 SMU1 SMURF1 SMURF2 SNAP25 SNCA SND1 SNRPD1 SNRPD3 SNRPE SNRPF SNRPG SNU13 SNW1 SNX12 SNX18 SNX2 SNX3 SNX6 SNX7 SNX8 SOAT1 SOCS1 SOD1 SON SOX2 SP1 SPART SPECC1 SPEM1 SQSTM1 SRC SRD5A3 SRP19 SRP68 SRP72 SRRM1 SRRT SRSF1 SRSF10 SRSF2 SRSF3 SRSF6 SRSF7 SSB SSR3 SSR4 SSRP1 STAG1 STAG2 STAT1 STAT3 STK38 STK4 STOM STON2 STS STUB1 STX1A STXBP2 SUMO1 SUMO2 SUN1 SUN2 SUPT16H SUPT5H SUPT6H SURF4 SUZ12 SVIL SYMPK SYN1 SYNCRIP SYNJ1 SZT2 TAF15 TANC1 TARDBP TARS1 TARS2 TBC1D15 TBC1D17 TBC1D31 TBC1D9B TBCD TBK1 TBL1XR1 TBL3 TBP TCF3 TCP1 TECR TENT2 TET1 TEX10 TFAP2A TFCP2L1 TFIP11 TGFBR1 THADA THOC2 THOP1 THRAP3 TIMM17B TIMM23 TIMM50 TJP1 TJP2 TLN1 TLR4 TMCO1 TMED10 TMEM11 TMEM14C TMEM33 TMOD3 TMPO TMX2 TNFAIP3 TNPO1 TNPO3 TOM1 TOMM20 TOMM22 TOMM70 TOP1 TOP2A TP53 TPI1 TPM1 TPM3 TPM4 TPR TPT1 TRA2A TRA2B TRAF2 TRAF6 TRIM24 TRIM25 TRIM28 TRIM35 TRIM55 TRIM63 TRIM69 TRIM71 TRIO TRRAP TSEN15 TSG101 TSR1 TTC21B TTC27 TTLL12 TTN TUBA1A TUBA1B TUBA1C TUBA4A TUBB TUBB2B TUBB3 TUBB4B TUBB6 TUBG1 TUBGCP2 TUBGCP3 TUFM TWF2 TXN TXNDC5 TXNL1 U2AF1 U2AF2 UAP1L1 UBA1 UBA2 UBA52 UBA6 UBB UBC UBE2I UBE2K UBE2M UBE2N UBE2Z UBE3C UBE4B UBQLN1 UBR4 UBTF UFD1 UGGT1 UHRF1 ULK1 UMPS UNC45A UNC45B UPF1 UQCR10 UQCRC2 UQCRQ URB1 USO1 USP10 USP14 USP2 USP21 USP48 USP5 USP8 USP9X UTP18 UTP20 UTP6 VAPA VARS1 VAT1 VCP VDAC1 VDAC2 VDAC3 VEZF1 VILL VIM VKORC1 VPS11 VPS13C VPS16 VPS18 VPS25 VPS29 VPS35 VPS39 VPS41 VPS53 WAPL WARS1 WDR1 WDR12 WDR18 WDR3 WDR33 WDR43 WDR46 WDR5 WIZ WTAP WWP2 WWTR1 XAB2 XIRP2 XPNPEP1 XPNPEP3 XPO1 XPO4 XPO5 XPO7 XPOT XRCC1 XRCC6 XRN2 YAP1 YBX1 YBX2 YBX3 YKT6 YLPM1 YWHAB YWHAE YWHAG YWHAZ YY1 ZBTB11 ZBTB16 ZBTB2 ZBTB33 ZC3H11A ZC3HAV1 ZCCHC8 ZFP42 ZFP91 ZFPM1 ZFR ZMYM2 ZNF219 ZNG1A ZW10

Column: pone.0130743.s008.xls-Top_25-Unnamed_13
Genes (1599): ABCA1 ABCD1 ABCD3 ABHD5 ABI1 ABL1 ABRAXAS2 ABT1 ACLY ACTA1 ACTB ACTBL2 ACTC1 ACTG1 ACTN1 ACTN2 ACTN4 ACTR1A ACTR3 ACVR1 ACVR1B ADCY5 ADD1 ADIPOQ ADORA2A AFDN AGAP2 AGO2 AGRN AGTRAP AHCTF1 AHI1 AHNAK AHR AHSG AIFM1 AKAP12 AKAP8 AKAP9 AKT1 ALB ALDH18A1 ALDOA ALOX5 ALX4 ALYREF AMBRA1 AMOTL2 ANAPC1 ANAPC2 ANAPC5 ANAPC7 ANXA2 ANXA6 ANXA7 AP1B1 AP2A1 AP2A2 AP2B1 AP2M1 APC APEX1 APH1A APH1B APLP2 APOA1 APOE APP AR ARF3 ARF6 ARHGAP1 ARHGAP32 ARHGDIA ARHGDIB ARHGEF1 ARHGEF2 ARHGEF6 ARHGEF7 ARID1A ARL2 ARRB1 ASAP1 ASAP2 ASH2L ASIC2 ATAD3A ATF2 ATF4 ATF7IP ATM ATN1 ATP1A1 ATP2A2 ATP4A ATP5F1A ATP5F1B ATP5F1C ATP5MK ATP6V0A1 ATP6V0C ATP6V0D2 ATR ATXN1 ATXN2 ATXN3 AURKA AURKB AVIL AXIN1 B2M B4GALT1 BABAM2 BACH1 BAD BAG1 BAG6 BAP1 BARX1 BAX BCL10 BCL2 BCL2L1 BCL2L11 BCL6 BCLAF1 BCR BECN1 BICDL1 BICDL2 BIN1 BIRC3 BIRC6 BLNK BMAL1 BMI1 BMP1 BMP4 BMP7 BMPR1B BMPR2 BPTF BRAP BRCA1 BRCA2 BRD7 BTRC BUB1 BUB1B BUD13 C1QBP CABYR CACNA1A CACNA1B CACNA1C CACNB4 CACYBP CAD CADM3 CALM1 CALR CALU CAMK1 CAMK2D CAND2 CANX CAPN1 CAPZA1 CAPZA2 CAPZB CARM1 CASK CASP3 CASP8 CATSPER1 CAV1 CAV3 CAVIN1 CBL CBLB CBR1 CBX1 CBX3 CBX4 CBX5 CCAR1 CCNA2 CCNB1 CCNB1IP1 CCND1 CCNE1 CCT2 CCT3 CCT4 CCT5 CCT6A CCT7 CCT8 CD244 CD247 CD2AP CD40 CDC16 CDC20 CDC23 CDC27 CDC42 CDC5L CDC7 CDCA5 CDH1 CDH17 CDH2 CDH23 CDH4 CDK1 CDK17 CDK2 CDK4 CDK5 CDK6 CDKN1A CDKN1B CDKN1C CDKN2A CDX1 CDX2 CEBPA CEBPB CEBPD CELA1 CENPE CEP135 CEP152 CEP170 CEP290 CEP350 CEP43 CEP55 CEP72 CEP76 CERS2 CETN2 CFL1 CFLAR CFTR CHCHD3 CHD4 CHD5 CHEK2 CHERP CHMP2A CHMP4B CHRDL2 CHRNA4 CHRNA7 CHUK CISH CITED4 CKAP5 CKM CLASP2 CLIP1 CLOCK CLP1 CLTC CLU CNN3 CNOT1 CNOT3 CNOT7 CNOT8 COL1A1 COL4A1 COL5A1 COP1 COPA COPB1 COPB2 COPS2 COPS5 COPS8 CORO1C COTL1 CPNE1 CPNE2 CPNE4 CPNE6 CREB1 CREBBP CRIPTO CRK CRKL CRMP1 CROCC CRY1 CRYAB CSDE1 CSE1L CSF1R CSF3R CSK CSNK1A1 CSNK1D CSNK1E CSNK2A1 CSNK2A2 CSNK2B CTBP1 CTBP2 CTCF CTCFL CTNNA1 CTNNB1 CTNND1 CTTN CUBN CUL1 CUL2 CUL3 CUL4A CUL5 CUL7 CXXC1 CYTH2 DAB1 DAB2 DAG1 DAPK1 DARS1 DAXX DBN1 DBNL DBP DBT DCAF7 DCC DCTN1 DCTN2 DDB1 DDX17 DDX24 DDX39B DDX4 DDX41 DDX5 DDX6 DDX60 DERL2 DGKZ DHX9 DIDO1 DLG1 DLG3 DLG4 DLL1 DLX1 DLX5 DMAP1 DMD DMRT2 DMRTC2 DNAJA1 DNAJB6 DNAJC2 DNAJC7 DNM1 DNM1L DNM2 DNMT1 DNMT3A DNMT3B DOK1 DPF2 DPYSL2 DPYSL5 DRG1 DRG2 DSP DTNBP1 DVL1 DVL2 DVL3 DYNC1H1 DYNC1I1 DYNC1LI1 DYNLL1 DYRK1A E2F1 EDAR EDC4 EDEM1 EED EEF1A1 EEF1A2 EEF1B2 EEF1G EEF2 EGFR EHD1 EHMT2 EID1 EIF2S1 EIF3A EIF3E EIF4A1 ELANE ELAVL1 ELN ELOA ELOB ELOC EMX1 EMX2 ENAH ENO1 EP300 EP400 EPC1 EPHA4 EPM2A EPRS1 EPS15 EPS15L1 ERBB2 ERCC3 ERCC6L ERCC8 ERH ERLIN2 ESR1 ESRRA ESRRB ESRRG ETV6 EWSR1 EXOSC4 EYA1 EZH2 FANCC FANCD2 FASN FBXO32 FBXO45 FBXW7 FCER1G FCHO2 FERMT2 FEZ1 FGD1 FGF2 FGFBP1 FGFR1 FGFR2 FHL1 FHL2 FIZ1 FKBP1A FLNA FLNB FLNC FLOT1 FLT1 FLT4 FMN1 FMNL3 FOS FOXH1 FOXP1 FOXP3 FRMD4B FUS FXYD3 FYB1 FYN FZD8 FZR1 GAB1 GAB2 GABARAP GABBR1 GABBR2 GADD45A GAK GAPDH GATA1 GATA3 GATA4 GATA6 GATAD2B GCN1 GDF11 GDF5 GET3 GFAP GGA1 GHR GIT2 GJA1 GLI1 GLI2 GLI3 GLUD1 GMEB2 GMFB GMNN GNAI1 GNAI2 GNAI3 GNAO1 GNAQ GNAS GNB1 GNB2 GORASP1 GPBP1 GPS1 GPS2 GRAP2 GRB2 GRIA1 GRIA2 GRID2 GRIK1 GRIK2 GRIN1 GRIN2A GRIN2B GRK2 GRM8 GRN GRPEL2 GSK3A GSK3B GSN GSTP1 GTF2A1 GTF2B GTF2E1 GTF2E2 GTF2H2 GTF2I GTF3C1 GTF3C6 GTPBP4 GZMB H1-1 H1-2 H1-4 H2AC20 H2AC21 H2AZ1 H3-3A H3C7 H4C16 HADHA HAUS1 HAUS4 HAUS8 HCFC1 HCK HCST HDAC1 HDAC2 HDAC3 HDAC4 HDAC5 HDAC6 HEATR1 HES6 HESX1 HHEX HIF1A HIRA HMGA1 HMGA2 HNF1A HNRNPA0 HNRNPA1 HNRNPA2B1 HNRNPAB HNRNPC HNRNPD HNRNPF HNRNPH1 HNRNPH2 HNRNPK HNRNPL HNRNPM HNRNPU HOMER1 HOMER2 HOMER3 HOOK1 HOXA1 HOXA11 HOXA2 HOXA9 HOXB8 HOXC4 HOXD12 HPCAL1 HSP90AA1 HSP90AB1 HSP90B1 HSPA1B HSPA2 HSPA4 HSPA5 HSPA8 HSPA9 HSPB1 HSPD1 HSPH1 HTRA1 HTRA2 HTT HUWE1 HYOU1 ID2 ID3 IFT20 IFT46 IFT57 IFT88 IGBP1 IGF1R IGF2BP1 IGFBP7 IGHMBP2 IGLL1 IKBIP IKBKB IKBKG IKZF1 IL17RB IL1R1 IL1RAP IL6ST ILF2 ILF3 ILK IMPACT INCENP INHBA INPP5D INSR INVS IQCB1 IQGAP1 IRAK1 IRF4 IRF7 IRF8 IRF9 IRS1 ISG15 ITCH ITGB1 ITK ITPR1 ITSN1 ITSN2 JADE1 JAK1 JAK2 JARID2 JDP2 JUN JUNB JUP KAT2A KAT2B KAT5 KAT8 KCNA2 KCNAB2 KCNK1 KCTD5 KDM1A KDM2B KDR KEAP1 KHDRBS1 KIF1C KIF21B KIF23 KIF4A KIF5A KIF5B KIT KL KLC1 KLF4 KLHL1 KLRK1 KPNA2 KPNB1 KRT1 KRT10 KRT16 KRT5 KRT76 KRT8 KRT9 KSR1 L3MBTL2 LAMA1 LAMB1 LAMC1 LARS1 LASP1 LCK LDB1 LDB2 LDB3 LEF1 LEO1 LGALS3 LHX9 LIMA1 LIMK1 LIMS1 LIN54 LIN7C LIPC LMNA LOX LPXN LRP1B LRP5 LRP6 LRPPRC LRRC41 LRRFIP2 LRRK2 LTF LUC7L LYN MACF1 MAD1L1 MAD2L1 MAD2L2 MAEL MAFK MAGED1 MAGI1 MAGI2 MAOA MAP1B MAP1LC3A MAP2K1 MAP2K2 MAP2K3 MAP2K7 MAP3K1 MAP3K2 MAP3K5 MAP3K7 MAPK1 MAPK13 MAPK14 MAPK3 MAPK8 MAPK9 MAPKAPK2 MAPT MARCKS MARK2 MARK4 MATR3 MAVS MAX MBP MC4R MCL1 MCM10 MCM2 MCM3 MCM5 MCM6 MDM2 MECP2 MED14 MED16 MED17 MED21 MED24 MED30 MEF2C MEIS2 MELK MEN1 MEOX2 MET METAP2 MIB1 MID1 MIS12 MITF MIXL1 MKI67 MKS1 MLLT10 MLX MLXIPL MMS19 MNT MORF4L1 MPRIP MRPL28 MSL1 MSX1 MSX2 MT-CO1 MTA1 MTA2 MTA3 MTF2 MTOR MUSK MYB MYBBP1A MYC MYCN MYD88 MYH10 MYH3 MYH9 MYL12B MYO1C MYO5A MYO6 MYO7A MYOCD MYOD1 MYOG MZF1 MZT1 NAA10 NAA15 NACA NACC1 NANOG NAP1L1 NAP1L2 NBR1 NCK2 NCOA1 NCOA3 NCOR1 NCOR2 NCSTN NDC80 NDE1 NDEL1 NDN NDUFA13 NDUFA9 NDUFS3 NEDD4 NEDD4L NEDD8 NEFL NEK2 NEK9 NEO1 NET1 NEURL2 NEUROG2 NF1 NFATC1 NFATC4 NFE2 NFE2L2 NFKB1 NFKB2 NFKBIA NFKBIZ NFRKB NGFR NHERF1 NID1 NID2 NIFK NKRF NKX2-1 NKX2-2 NKX2-5 NOL10 NONO NOS1 NOTCH1 NOTCH4 NOXO1 NPHP1 NPHP3 NPHP4 NPHS1 NPM1 NPR1 NR0B1 NR0B2 NR1H3 NR1I3 NR3C1 NR4A1 NR5A1 NR6A1 NRAP NRF1 NRIP1 NRP1 NRXN1 NSD1 NSD2 NSUN2 NTN4 NUB1 NUCB1 NUCLEOLIN NUDC NUMB NUP107 NUP188 NUP214 NUP62 NUP88 NUP93 NUP98 NUTF2 NXF1 NXT1 OBSCN OGT OLIG1 OOEP ORC1 ORC2 OS9 OTUB1 OTX2 PABPC1 PAFAH1B1 PAICS PAK1 PALM PARD6A PARK7 PARP1 PATJ PAWR PAX3 PAX6 PBRM1 PBX1 PBX3 PBX4 PCBD1 PCBP1 PCBP2 PCDH15 PCGF2 PCM1 PCNA PCP2 PCTP PCYT1A PDCD6IP PDE4D PDE6D PDIA6 PDLIM5 PDLIM7 PDS5A PDX1 PER1 PER2 PFKL PFKM PFN1 PFN2 PGK1 PGR PHB2 PHC1 PHC2 PHF20 PHGDH PI4KA PIAS1 PIAS2 PIGQ PIK3C2A PIK3CA PIK3R1 PIKFYVE PIN1 PITX2 PKD1 PKM PKNOX1 PKP4 PLCB1 PLCB3 PLCG1 PLEC PLEKHB1 PLEKHO1 PLK1 PLS3 PLXNA1 PMAIP1 PML PNPLA2 POC1B POF1B POGZ POLD1 POLD3 POLE3 POLK POLR2A POLR2B POLR2H PORCN POU2F1 POU5F1 POU6F1 PPARA PPARD PPARG PPARGC1A PPFIA2 PPIA PPL PPP1CA PPP1CB PPP1CC PPP1R10 PPP1R7 PPP2CA PPP2CB PPP2R1A PPP3CA PPP5C PRC1 PRDM16 PRDX1 PRKAA1 PRKACA PRKACB PRKAR1A PRKCA PRKCB PRKCD PRKCSH PRKCZ PRKDC PRKG1 PRKN PRMT1 PRMT5 PRNP PRPF40A PRPF8 PRRC2B PRSS1 PSEN1 PSMA1 PSMA2 PSMB5 PSMC2 PSMC3 PSMC5 PSMD1 PSMD11 PSMD2 PSMD3 PSMD4 PSME3 PSPC1 PTBP1 PTEN PTGES3 PTK2 PTK2B PTPN11 PTPN6 PUM2 PURA PXN PYGO1 RAB13 RAB27A RAB2A RAB33B RAB3A RAB3B RAB3D RAB5A RAB5C RAB6B RAB8A RAC1 RAC2 RACGAP1 RACK1 RAD18 RAD21 RAD23B RAD50 RAF1 RAG1 RAI14 RAN RANBP2 RANGAP1 RAP1GAP RAP2A RARA RARG RASSF1 RB1 RBBP4 RBBP5 RBBP7 RBCK1 RBM39 RBPJ RBPMS RBX1 RC3H1 RCN1 RCN2 RDX REL RELA REST RETREG2 REV1 RFLNA RFX2 RGL3 RGS13 RGS18 RGS3 RGS7BP RGS9 RHEB RHEBL1 RHOA RHPN2 RIC8B RIGI RIMS1 RIMS2 RIN1 RING1 RIPK1 RMI1 RNF10 RNF111 RNF115 RNF123 RNF128 RNF14 RNF2 RNF4 RNF41 RNH1 RNPS1 ROBO1 ROBO3 ROR2 RORB RPA1 RPA2 RPA3 RPGRIP1L RPH3AL RPL11 RPL14 RPL27A RPL28 RPL4 RPL6 RPL7 RPL7A RPLP0 RPLP1 RPLP2 RPS2 RPS26 RPS27A RPS3 RPS3A RPS6KA3 RPS6KA5 RPS7 RRAS2 RRBP1 RRM1 RRP1B RRP9 RSBN1 RSPO2 RSRC1 RTN4 RUNX1 RUNX1T1 RUNX2 RUVBL1 RUVBL2 RWDD1 RXRA RXRG RYBP RYK SAFB SALL4 SAP130 SAP18 SAP30 SASS6 SBF2 SCAP SCYL1 SEC61A1 SERBP1 SERPINB12 SERTAD1 SET SETDB1 SF1 SF3A1 SF3A3 SF3B2 SFN SFPQ SFRP1 SFRP2 SGCE SGF29 SGK1 SGO2 SH2B1 SH3GL2 SH3KBP1 SHANK3 SHARPIN SHC1 SHCBP1 SHH SHOC2 SHPRH SIAH1 SIAH2 SIL1 SIN3A SIN3B SIRT1 SIRT2 SIX1 SIX3 SKIL SKOR1 SKP1 SKP2 SLC1A2 SLC25A12 SLC25A13 SLC25A3 SLC25A4 SLC25A5 SLC34A1 SLC8A1 SLC9A1 SLIT3 SMAD1 SMAD2 SMAD3 SMAD4 SMAD5 SMAD6 SMAD7 SMARCA2 SMARCA4 SMARCA5 SMARCB1 SMARCC1 SMARCC2 SMARCD1 SMARCE1 SMC1A SMC3 SMC5 SMC6 SMURF1 SMURF2 SNAI1 SNAP25 SNCA SNTA1 SNTB2 SNU13 SNW1 SNX8 SOCS1 SOCS2 SOCS3 SOCS6 SOD1 SORBS2 SOS1 SOX10 SOX15 SOX2 SOX6 SOX8 SP1 SP2 SP7 SPAG5 SPART SPATA24 SPECC1 SPI1 SPICE1 SPOP SPRR2B SPRR2D SPRR2E SPRR2G SPRY2 SQSTM1 SRC SREBF2 SRF SRGAP1 SRGAP3 SRP68 SRP72 SRR SRSF1 SRSF3 SRY SSB SSBP1 SSBP2 SSBP3 SSBP4 STAG2 STAM2 STAT1 STAT2 STAT3 STAT5A STAU1 STK11 STK38 STK39 STK4 STN1 STRAP STRIP1 STUB1 STX1A STX4 STX7 STXBP1 STXBP2 SUDS3 SUFU SUMO1 SUMO2 SUN1 SUPT5H SUPT6H SUZ12 SYCE2 SYCP1 SYCP2 SYK SYN1 SYNCRIP SYNGAP1 SYNJ1 SYP TAB2 TACC2 TADA3 TAF1B TAL1 TARDBP TBK1 TBP TBX1 TBX21 TCERG1 TCF12 TCF3 TCF4 TCP1 TEK TERF2 TET1 TET2 TFAP2A TFCP2L1 TGFB1 TGFBR1 TGFBR2 THBS1 THRAP3 THY1 TIAM1 TIMELESS TIMM50 TIRAP TJP1 TJP2 TLE1 TLE4 TLE5 TLE6 TLN1 TLR4 TLX3 TMF1 TMOD3 TMSB4X TNF TNFAIP3 TNFRSF1A TNPO1 TOB2 TOMM40 TOP2A TOP2B TOP3A TOPORS TOR1A TOX3 TP53 TPD52 TPI1 TPM1 TPM2 TPP1 TPR TPX2 TRAF2 TRAF3 TRAF3IP2 TRAF4 TRAF6 TRIM11 TRIM24 TRIM27 TRIM28 TRIM3 TRIM32 TRIM35 TRIM46 TRIM63 TRIM67 TRIM69 TRIM71 TRIP12 TRPS1 TRPV5 TRRAP TSC1 TSC22D3 TSEN15 TSG101 TSNAX TTC21B TTC27 TTLL12 TTN TUBA1A TUBA1B TUBA4A TUBB TUBB2A TUBB2B TUBB3 TUBB4B TUBG1 TUBGCP3 TXN TYK2 TYR TYRO3 TYROBP UACA UBA1 UBA3 UBA52 UBB UBC UBE2C UBE2D3 UBE2E3 UBE2F UBE2G2 UBE2I UBE2K UBE2L3 UBE2M UBE2N UBE4B UBP1 UBQLN1 UBTF UCHL1 UFD1 UHRF1 UIMC1 UQCRC1 USH1C USH2A USO1 USP14 USP21 USP42 USP5 USP8 VAMP2 VANGL2 VAPA VAPB VAV1 VCL VCP VDAC1 VDAC2 VDAC3 VEGFA VEZF1 VHL VIM VPS11 VPS16 VPS18 VPS29 VPS35 WAS WASL WBP11 WDR1 WDR18 WDR5 WNT1 WNT11 WNT3A WNT4 WNT5A WNT7A WNT9A WSB1 WWP2 WWTR1 XAB2 XIAP XPO1 XPO4 XPO5 XRCC5 YAP1 YBX1 YES1 YKT6 YWHAB YWHAE YWHAG YWHAQ YWHAZ YY1 ZAP70 ZBTB16 ZBTB3 ZDHHC13 ZFP42 ZFPM1 ZFR ZHX2 ZIC2 ZMYM2 ZMYM3 ZNF106 ZNF219 ZNF292 ZNRF3 ZSCAN2 ZW10 ZWINT
